Paper: PMC9887322
Gene lists read by software from the paper's tables and supplementary files (Rummagene). Names were converted to human gene symbols, whatever the organism studied; row order is not kept.

Column: fimmu-14-1073788.nxml--Lymphocytes
Genes (5): GATA3 IL10 IL17A IL4 NFIL3
